Paper: PMC6658850
Gene lists read by software from the paper's tables and supplementary files (Rummagene). Names were converted to human gene symbols, whatever the organism studied; row order is not kept.

Column: awz195.nxml--Presentation
Genes (9): CDKL5, COL4A1, GABRA1, KCNQ3, KCNT1, PRRT2, SCN1A, SCN2A, SCN8A

Column: awz195.nxml--Afebrile_seizures_6_months
Genes (10): CDKL5, COL4A1, DEPDC5, GABRA1, KCNQ2, KCNQ3, PCDH19, SCN1A, SCN2A, SLC2A1

Column: awz195.nxml--Afebrile_focal_seizures_12_months
Genes (5): KCNA2, POLG, PRRT2, SCN1A, SLC2A1

Column: awz195.nxml--Febrile_or_afebrile_status_epilepticus_24_months
Genes (6): CHD2, KCNA2, PCDH19, POLG, PRRT2, SCN1A
